Source: Rummagene, which extracts columns of genes from supplementary tables. Genes are given as human symbols even where the study used another organism, and not in the table's order.

Genes (6): COL17A1, COL7A1, KRT14, KRT5, LAMB3, PLEC
Column: v1.xml-Table_2-Gene

Paper: PMC13566120
